Source: Rummagene, which extracts columns of genes from supplementary tables. Genes are given as human symbols even where the study used another organism, and not in the table's order.

Genes (5): TIMM10, TIMM10B, TIMM22, TIMM29, TIMM9
Column: elife-17463-fig3-data1.xls-C19orf52_IP-Gene_symbol
Caption: the presence of all known TIM22 complex subunits, including hTim22, hTim10b, hTim10a and hTim9 (**Figure 3—source data 1**)  C19orf52 immunoprecipitates TIM22 complex subunits.Data from C19orf523XFLAG immunoprecipitations looking at the presence of TIM22 complex subunits. The fold increase (C19orf52/EV) is shown in the last column.DOI: http://dx.doi.org/10.7554/eLife.17463.009

Genes (1220): A2M, AARD, ACAA2, ACAD9, ACADM, ACADSB, ACADVL, ACAP2, ACAT1, ACIN1, ACO2, ACOT1, ACOT2, ACOT8, ACOT9, ACSL3, ACSL4, ACSS1, ACTA1, ACTA2, ACTB, ACTBL2, ACTC1, ACTG1, ACTG2, ACTN1, ACTN2, ACTN3, ACTN4, ACTR1A, ADAR, AFG3L2, AGFG1, AGK, AGPS, AHNAK, AIFM1, AK2, AK3, ALB, ALDH18A1, ALDH1A2, ALDH1B1, ALDH2, ALDH3A2, ALDH5A1, ALDH6A1, ALDH7A1, ALDH9A1, ALDOA, ALDOB, ALDOC, ALYREF, ANK2, ANXA1, ANXA2, ANXA6, ANXA7, AP1B1, AP2A1, AP2A2, AP2B1, AP3S1, APBA1, API5, APMAP, APOD, APOO, ARF1, ARF3, ARF4, ARF5, ARG1, ARHGAP39, ASAH1, ASB15, ATAD1, ATAD3A, ATAD3B, ATAD3C, ATP13A1, ATP1A1, ATP1A2, ATP1A3, ATP2A1, ATP2A2, ATP2A3, ATP4A, ATP5F1A, ATP5F1B, ATP5F1C, ATP5F1D, ATP5ME, ATP5MF, ATP5MF-PTCD1, ATP5MG, ATP5MK, ATP5PB, ATP5PD, ATP5PO, ATP6V1B2, AZGP1, BASP1, BAX, BCAP31, BCKDHA, BCL2L2-PABPN1, BCLAF1, BLMH, BLNK, BOD1, BOD1L1, BRI3BP, BSG, BUB3, C1QBP, CA6, CACYBP, CALML5, CALR, CALU, CANX, CAPZA1, CAPZA2, CAPZB, CARS2, CASP14, CAT, CCAR1, CCDC124, CCDC47, CCDC8, CCDC87, CCT2, CCT4, CCT5, CCT6A, CCT7, CCT8, CD2AP, CDSN, CENPV, CFL1, CHCHD1, CHCHD2, CHCHD3, CHMP2A, CHTOP, CIRBP, CKAP4, CKB, CKM, CKMT1A, CKMT1B, CLCC1, CLNS1A, CLPB, CLPP, CLPTM1, CLPX, CMC2, CNOT9, CNP, CNPY2, COA6, COL1A1, COL3A1, CORO7-PAM16, COX17, COX4I1, COX5A, COX5B, COX6B1, COX6C, COX7A2, COX7A2L, COXFA4, CPSF1, CPSF6, CPSF7, CPVL, CROCC, CS, CSDE1, CSRP2, CST6, CSTA, CSTF2, CSTF2T, CSTF3, CTNNB1, CTSB, CTSD, CTSZ, CYB5B, CYB5R1, CYB5R3, CYCS, DAD1, DAP3, DARS2, DAZAP1, DBT, DCAF7, DCD, DCTN1, DCTN2, DDB1, DDOST, DDRGK1, DDX17, DDX21, DDX28, DDX39A, DDX39B, DDX3X, DDX3Y, DDX5, DENR, DES, DHX15, DHX30, DHX9, DIABLO, DLAT, DLD, DLST, DNAH12, DNAJA1, DNAJC10, DNAJC15, DNAJC19, DPM1, DRG1, DSC1, DSC3, DSG1, DSG4, DSP, DTD1, DYNC1H1, DYNC1I2, DYNC1LI1, DYNC1LI2, DYNLL1, DYNLRB1, DYNLRB2, ECH1, ECHS1, ECI1, ECI2, ECM1, ECSIT, EEA1, EEF1A1, EEF1A2, EEF1B2, EEF1D, EEF1G, EEF2, EFTUD2, EIF2AK2, EIF3A, EIF3B, EIF3C, EIF3CL, EIF3E, EIF3F, EIF3G, EIF3H, EIF3I, EIF3L, EIF3M, EIF4A3, EIF4B, EIF4G1, EIF6, ELAVL1, EMC1, EMC2, EMC7, EMC8, EMD, ENO1, ENO2, ENO3, ERAL1, ERH, ERLIN1, ERLIN2, ERO1A, ERP29, ESYT1, ETFA, ETFB, EWSR1, EXOSC3, EXOSC4, EZR, FABP3, FABP5, FAHD1, FAM227B, FAM3C, FAR1, FASN, FASTKD1, FASTKD2, FASTKD3, FASTKD4, FECH, FGD6, FH, FIS1, FKBP3, FKBP8, FLG, FLG2, FLNA, FLNB, FLNC, FREM2, FRYL, FUBP1, FUBP3, FUS, G3BP1, G6PD, GADD45GIP1, GANAB, GAPDH, GAPDHS, GATAD2B, GBA1, GCDH, GDI1, GDI2, GFAP, GGCT, GHITM, GK, GLG1, GLRX5, GLS, GLUD1, GLUD2, GNA12, GNA13, GNAI1, GNAI2, GNAI3, GNAL, GNAO1, GNAS, GNAT1, GNAT2, GNAT3, GNB1, GNB2, GNB4, GNG5, GNS, GOLIM4, GOT2, GP2, GPI, GRPEL1, GRSF1, GSDMA, GSTK1, GSTM2, GSTM3, GSTM5, GTPBP10, GUF1, H1-1, H1-2, H1-3, H1-4, H1-6, H2AC1, H2AC11, H2AC12, H2AC13, H2AC14, H2AC15, H2AC16, H2AC17, H2AC18, H2AC19, H2AC20, H2AC21, H2AC25, H2AC4, H2AC6, H2AC7, H2AC8, H2AJ, H2AX, H2AZ1, H2AZ2, H2BC11, H2BC12, H2BC13, H2BC14, H2BC15, H2BC17, H2BC18, H2BC21, H2BC26, H2BC3, H2BC5, H2BC9, H4C1, H4C11, H4C12, H4C13, H4C14, H4C15, H4C16, H4C2, H4C3, H4C4, H4C5, H4C6, H4C8, H4C9, HACD3, HADHA, HADHB, HARS1, HARS2, HAX1, HBA1, HBA2, HBB, HBD, HBE1, HBG1, HBG2, HDAC1, HDAC2, HDLBP, HIBADH, HIBCH, HINT2, HK1, HMGB1, HMGB2, HMGB3, HMOX2, HNRNPA0, HNRNPA1, HNRNPA1L2, HNRNPA2B1, HNRNPA3, HNRNPAB, HNRNPC, HNRNPCL1, HNRNPCL2, HNRNPCL3, HNRNPCL4, HNRNPD, HNRNPDL, HNRNPF, HNRNPH1, HNRNPH2, HNRNPH3, HNRNPK, HNRNPL, HNRNPLL, HNRNPM, HNRNPR, HNRNPU, HNRNPUL2, HOMER1, HRNR, HSD17B10, HSD17B12, HSD17B4, HSP90AA1, HSP90AB1, HSP90B1, HSPA1A, HSPA1B, HSPA1L, HSPA2, HSPA5, HSPA6, HSPA8, HSPA9, HSPB1, HSPD1, HSPE1, HSPE1-MOB4, HTRA2, IARS2, IDH2, IDH3A, IDH3B, IGF2BP1, IGF2BP2, IGF2BP3, IGLL5, IKBIP, ILF2, ILF3, IMMT, INA, IQGAP1, IRS4, JUP, KATNAL2, KBTBD3, KCNG1, KCTD5, KHDRBS1, KHSRP, KIF11, KIF20B, KIF5A, KIF5B, KIF5C, KPLCE, KPNA2, KPNB1, KPRP, KRT1, KRT10, KRT12, KRT13, KRT14, KRT15, KRT16, KRT17, KRT18, KRT19, KRT2, KRT20, KRT222, KRT23, KRT24, KRT25, KRT26, KRT27, KRT28, KRT3, KRT31, KRT32, KRT33A, KRT33B, KRT34, KRT35, KRT36, KRT37, KRT38, KRT4, KRT40, KRT5, KRT6A, KRT6B, KRT6C, KRT7, KRT71, KRT72, KRT73, KRT74, KRT75, KRT76, KRT77, KRT78, KRT79, KRT8, KRT80, KRT81, KRT82, KRT83, KRT84, KRT85, KRT86, KRT9, KTN1, LAP3, LBR, LCN1, LDHA, LDHB, LETM1, LGALS3BP, LGALS7, LGALS7B, LMAN2, LMNB1, LOC100653049, LOC102723728, LOC102724334, LOC102724594, LONP1, LRPPRC, LRRC59, LSM2, LSM4, LTBP3, LTF, LYRM7, LYZ, LZTS3, M1AP, MAGOH, MAGOHB, MALSU1, MAPRE1, MARCKS, MARCKSL1, MATR3, MAVS, MCAT, MCCC2, MCM3, MCM5, MDH2, ME2, METTL3, MGME1, MIA3, MICAL2, MIF, MLEC, MMAB, MOGS, MRM1, MRPL1, MRPL10, MRPL11, MRPL12, MRPL13, MRPL14, MRPL15, MRPL17, MRPL18, MRPL19, MRPL21, MRPL22, MRPL23, MRPL24, MRPL28, MRPL3, MRPL30, MRPL32, MRPL34, MRPL37, MRPL38, MRPL39, MRPL4, MRPL40, MRPL43, MRPL44, MRPL45, MRPL46, MRPL47, MRPL48, MRPL49, MRPL50, MRPL52, MRPL53, MRPL54, MRPL55, MRPL58, MRPL9, MRPS10, MRPS11, MRPS12, MRPS14, MRPS15, MRPS16, MRPS17, MRPS18B, MRPS2, MRPS21, MRPS22, MRPS23, MRPS24, MRPS25, MRPS26, MRPS27, MRPS28, MRPS30, MRPS31, MRPS33, MRPS34, MRPS35, MRPS5, MRPS6, MRPS7, MRPS9, MSN, MT-ATP6, MT-CO2, MTA2, MTDH, MTHFD1, MTHFD1L, MTPAP, MTX1, MTX2, MYEF2, MYH1, MYH10, MYH11, MYH13, MYH14, MYH2, MYH3, MYH4, MYH6, MYH7, MYH8, MYH9, MYL12A, MYL12B, MYL6, MYL6B, NACA, NACA2, NAP1L1, NCBP3, NCLN, NDUFA10, NDUFA13, NDUFA2, NDUFA5, NDUFA8, NDUFAF3, NDUFAF4, NDUFB10, NDUFB9, NDUFS1, NDUFS2, NDUFS3, NDUFS7, NDUFV1, NDUFV2, NDUFV3, NEFH, NEFL, NEFM, NFIL3, NFS1, NGRN, NIPSNAP1, NIPSNAP2, NME1, NME1-NME2, NME2, NME4, NOA1, NOMO1, NOMO2, NOMO3, NONO, NPM1, NSF, NUBPL, NUCLEOLIN, NUDT21, NUP155, NUP210, NUP98, OAT, OCIAD1, OPA1, OR1N1, OSBPL8, OSTC, OXA1L, OXCT1, P4HB, PA2G4, PABPC1, PABPC1L, PABPC1L2A, PABPC1L2B, PABPC3, PABPC4, PABPC5, PABPN1, PAM16, PCBP1, PCBP2, PCBP3, PCK2, PDAP1, PDE4D, PDGFRL, PDHA1, PDHA2, PDHB, PDHX, PDIA3, PDIA4, PDIA6, PDK3, PEBP1, PEX14, PFKFB2, PFKFB3, PFN1, PGAM5, PGD, PGK1, PGRMC1, PGRMC2, PHB1, PHB2, PICALM, PIGR, PIGT, PIP, PKM, PKP1, PLD3, PMPCA, PMPCB, PNN, PNPT1, POF1B, POLDIP2, POLDIP3, POLR2H, POLRMT, POR, POTEE, POTEF, POTEI, POTEJ, PPA2, PPIA, PPIAL4A, PPIAL4C, PPIAL4D, PPIAL4E, PPIAL4F, PPIAL4G, PPIB, PPIF, PPM1A, PPM1B, PPP1CA, PPP1CB, PPP1CC, PPP2R1A, PPT1, PRDX1, PRDX2, PRDX3, PRDX4, PRKCSH, PRKDC, PRMT5, PRPF19, PRPH, PRPS1, PRPS1L1, PRPS2, PRPSAP2, PSMA6, PSMA7, PSMB1, PSMB2, PSMB3, PSMB6, PSMC2, PSMD11, PSPC1, PTBP1, PTBP2, PTBP3, PTCD1, PTCD2, PTCD3, PTPN1, PTRH2, PUF60, PVALB, PYCR1, PYCR2, PYM1, PZP, QPCT, QPCTL, RAB10, RAB11A, RAB11B, RAB12, RAB14, RAB15, RAB1A, RAB1B, RAB2A, RAB30, RAB33B, RAB35, RAB37, RAB39A, RAB39B, RAB3A, RAB3B, RAB3C, RAB3D, RAB43, RAB4A, RAB4B, RAB5A, RAB5B, RAB5C, RAB6A, RAB6B, RAB7A, RAB8A, RAB8B, RACK1, RALY, RALYL, RAN, RANBP2, RANGAP1, RAP1A, RAP1B, RB1CC1, RBBP4, RBBP6, RBBP7, RBM10, RBM14, RBM14-RBM4, RBM4, RBM4B, RBMX, RBMXL1, RBMXL2, RBMXL3, RCBTB2, RCC1L, RCN1, RCN2, RDH13, RDX, REPS2, RFC4, RGPD1, RGPD2, RGPD3, RGPD4, RIDA, RMDN3, RMND1, RNPS1, ROCK1, ROCK2, RPL11, RPL12, RPL13, RPL22, RPL23, RPL23A, RPL3, RPL30, RPL35, RPL38, RPL7, RPLP0, RPLP1, RPLP2, RPN1, RPN2, RPS10, RPS10-NUDT3, RPS12, RPS14, RPS16, RPS18, RPS19, RPS20, RPS21, RPS25, RPS27A, RPS28, RPS3, RPS3A, RPS4X, RPS5, RPS7, RPS8, RPSA, RPUSD3, RRBP1, RTCB, RTRAF, S100A14, S100A8, S100A9, SAMM50, SARNP, SARS2, SART1, SBSN, SCGB1D2, SCO1, SCO2, SDHA, SDHAF1, SDHB, SEC13, SEC22B, SEC61B, SEMG1, SEMG2, SERBP1, SERPINA12, SERPINB12, SERPINB3, SERPINB4, SERPINH1, SF1, SF3A1, SF3B1, SF3B2, SF3B3, SF3B4, SFN, SFPQ, SFXN1, SHMT1, SHMT2, SLC1A5, SLC25A1, SLC25A11, SLC25A12, SLC25A13, SLC25A3, SLC25A31, SLC25A4, SLC25A5, SLC25A6, SLC3A2, SLIRP, SMU1, SNAP91, SND1, SNRNP200, SNRPA, SNRPA1, SNRPB, SNRPD2, SNRPE, SNRPF, SNRPN, SNW1, SOD2, SPIN1, SPINT2, SPRR2A, SPRR2B, SPRR2D, SPRR2E, SPRR2G, SPTAN1, SPTBN1, SPTBN2, SPTLC1, SRP14, SRPRB, SRSF1, SRSF3, SRSF7, SRSF9, SSB, SSBP1, SSR1, SSR4, STK38, STOML2, STRAP, STRBP, SUB1, SUCLA2, SUCLG2, SUMO2, SUMO3, SUMO4, SUPV3L1, SYNCRIP, SYNJ2BP, SYNJ2BP-COX16, TAB1, TACC3, TADA2B, TAF15, TAGLN2, TARDBP, TBL2, TCP1, TECR, TFAM, TGM1, TGM3, THRAP3, TIAL1, TIMCC, TIMM10, TIMM10B, TIMM13, TIMM22, TIMM23, TIMM23B, TIMM29, TIMM44, TIMM50, TIMM8A, TIMM9, TIMMDC1, TKT, TMA7, TMED10, TMEM109, TMEM131L, TMEM214, TMEM65, TMPO, TOMM20, TOMM22, TOMM40, TOMM5, TOMM70, TOR1A, TPI1, TPP2, TRA2A, TRAP1, TRIM28, TRMT10C, TRUB2, TSLIG3B, TST, TTN, TUBA1A, TUBA1B, TUBA1C, TUBA3C, TUBA3D, TUBA3E, TUBA4A, TUBA8, TUBB, TUBB1, TUBB2A, TUBB2B, TUBB3, TUBB4A, TUBB4B, TUBB6, TUBB8, TUFM, TXN, TXNDC12, TXNDC5, U2AF1, U2AF2, UACA, UBA52, UBB, UBC, UBE2N, UBE2NL, UGGT1, UGGT2, UQCC1, UQCC5, UQCRB, UQCRC1, UQCRC2, UQCRFS1, VAPA, VAPB, VARS1, VAT1, VCP, VDAC1, VDAC2, VDAC3, VIM, VWA8, WARS2, WDR77, WDR91, WTAP, XPNPEP3, XRCC5, XRCC6, YARS2, YBX1, YBX2, YBX3, YME1L1, YWHAB, YWHAE, YWHAG, YWHAH, YWHAQ, YWHAZ, ZC3H11A, ZC3H14, ZFR, ZFYVE16, ZFYVE9, ZNF248, ZNF326, ZNF439, ZNF440, ZNF700
Column: elife-17463-fig1-data1.xls-Tim10b_IP-Gene_symbol
Caption: specifically with hTim10b3XFLAG were known interacting partners hTim10a, hTim9 and hTim22 (Figure 1E and **Figure 1—source data 1**)  Data from Figure 1E.Rows are ordered by t-test difference between empty vector and hTim10b3xFLAG triplicates.DOI: http://dx.doi.org/10.7554/eLife.17463.004

Paper: PMC5016092
